Paper: PMC4679555
Gene lists read by software from the paper's tables and supplementary files (Rummagene). Names were converted to human gene symbols, whatever the organism studied; row order is not kept.

Column: v1.xml-Table_1-Protein
Genes (14): EHD3 ANXA2 EHD2 ANXA1 EHD4 EHD1 ANXA5 MYOF TRIM72 FER1L5 ARHGAP26 DYSF ANXA6 CKB
